Paper: PMC3143361
Source: Rummagene, which extracts columns of genes from supplementary tables. Genes are given as human symbols even where the study used another organism, and not in the table's order.

Column: v1.xml-Table_1-Size_bp
Genes (50): TMEM132D LAMB1 NOTCH4 PALM2AKAP2 NKD2 PLSCR1 PTPN11 LRP5 FOXG1 STIP1 APP NTRK2 DLG2 CDH13 GPC6 PRNP GPC1 CNTN5 OPCML ISL1 EPHA7 RORB DEGS2 CLIC5 PTP4A2 S100A6 ALK ADRA1D CNTN4 IGF1R MDGA1 TMPRSS15 CNTN1 LDLRAD3 DLX2 NRXN3 CYFIP1 SEMA3A NCAM2 RHOU CLN5 CNTFR RFTN1 NRXN1 RYK LRRC7 PLA2G4C HTR7 SOX5 LY6H
